Paper: PMC6933357
Source: Rummagene, which extracts columns of genes from supplementary tables. Genes are given as human symbols even where the study used another organism, and not in the table's order.

Column: JCMM-24-174.nxml--Abbreviation
Caption: influenced by SA. The specific information about these 15 proteins is presented in Table **3**  These 15 kinds of proteins had different expression levels both between groups M and C and between groups M and SA. Two proteins marked with red were up‐regulated during the CUMS procedure but down‐regulated by SA. Ten proteins, shown in blue, were down‐regulated during the CUMS procedure and were up‐regulated after the chronic administration of SA. The other three proteins were down‐regulated during the CUMS procedure and also after SA treatment; they are presented in greenPNMA2CPNE7LIMD2PTERSNX18PIPPR2FMN1DOHHCaMK2PRRT2DENND4BSART1GIMAP8REM2TMEM160
Genes (13): CPNE7, DENND4B, DOHH, FMN1, GIMAP8, LIMD2, PNMA2, PRRT2, PTER, REM2, SART1, SNX18, TMEM160
